Paper: PMC8254898
Source: Rummagene, which extracts columns of genes from supplementary tables. Genes are given as human symbols even where the study used another organism, and not in the table's order.

Column: 12935_2021_2048_MOESM1_ESM.xlsx-S3-Table-S3_Differentially_expressed_genes_of_ICI-clusters_in_the_TCGA_cohort; 12935_2021_2048_MOESM1_ESM.xlsx-S4-Table-S4_ICI_signature_genes_A_and_B
Caption: [8]. The specific clinicopathological data from TCGA-COAD and GSE29623 were listed in Additional file **1**  Additional file 1. Additional tables
Genes (11): ITLN1 KRT23 MMP9 PLA2G2A CLCA1 SPP1 COMP PIGR REG4 SFRP4 COL10A1
